Paper: PMC12420518
Source: Rummagene, which extracts columns of genes from supplementary tables. Genes are given as human symbols even where the study used another organism, and not in the table's order.

Column: main.nxml-Table_3-Gene_name
Genes (12): ACSL3, ACSS2, DHCR7, FDPS, HMGCR, HMGCS1, LSS, MSMO1, MVD, NSDHL, PMVK, SCD
